Paper: PMC4584010
Source: Rummagene, which extracts columns of genes from supplementary tables. Genes are given as human symbols even where the study used another organism, and not in the table's order.

Column: 12864_2015_1919_MOESM7_ESM.xls-S_Table_6-Unnamed_1
Genes (35): ADAMTS9 ATP2B2 BNC2 CACNA2D2 CACNA2D3 CADPS CHL1 DOCK2 DOCK3 ERC2 FOXP1 GPD1L GRM7 IQGAP2 KCNIP4 KDM4C LDB2 MTAP MYRIP OSBPL10 PPP2R2B PTPRD RARB RBMS3 RFTN1 ROBO1 ROBO2 SLC6A6 SMARCA2 SRGAP3 SUCLG2 SV2C THRB TRAK1 WDR1

Column: 12864_2015_1919_MOESM2_ESM.xls-S_Table_1-Unnamed_1
Genes (52): ADAMTS9 ADGRV1 ATP2B2 BNC2 CACNA2D2 CACNA2D3 CADPS CHL1 CNTN6 CYFIP2 DLEC1 DOCK2 DOCK3 ERC2 EVC FHIT FOCAD FOXP1 GPD1L GRM7 IQGAP2 ITGA9 ITPR1 KANK1 KCNIP4 KDM4C LDB2 LMCD1 MCTP1 MTAP MYRIP OSBPL10 PCDH7 PPP2R2B PTPRD PTPRG RARB RBMS3 RFTN1 ROBO1 ROBO2 SLC22A14 SLC6A6 SLIT3 SMARCA2 SPAG16 SRGAP3 SUCLG2 SV2C THRB TRAK1 WDR1

Column: 12864_2015_1919_MOESM3_ESM.xlsx-S_Table_2-Date_25_Jan_2015
Genes (32): ADAMTS9 ATP2B2 BNC2 CACNA2D3 CHL1 DOCK2 DOCK3 ERC2 FOXP1 GPD1L GRM7 IQGAP2 KCNIP4 KDM4C LDB2 MTAP MYRIP OSBPL10 PPP2R2B PTPRD RARB RBMS3 RFTN1 ROBO1 ROBO2 SLC6A6 SMARCA2 SUCLG2 SV2C THRB TRAK1 WDR1
